Source: Rummagene, which extracts columns of genes from supplementary tables. Genes are given as human symbols even where the study used another organism, and not in the table's order.

Genes (58): ALPP, APEX1, BST2, CCDC93, CCL4, CCN1, CD1D, DAD1, ECHS1, ENG, GBP1, GFI1, GGH, GNAI3, GUCY1B1, HDAC1, HLA-A, HLA-B, HMGN2, IDUA, LDHA, LGMN, MADCAM1, MGST2, MGST3, MMP7, MTAP, NMI, PCTP, PDIA4, PMS1, POSTN, PPP1CC, PRAME, PSTPIP1, RAD21, RAN, RCN2, RGS1, ROS1, SAT1, SEH1L, SEMA3F, SERPINF2, SH3BGRL, SKP1, SMC1A, SNCA, SPARC, SRGN, TM9SF1, TNF, UNC119B, USP9X, VEGFA, VTN, WAS, WFDC2
Column: oncotarget-06-10548-s002.xls-Sheet1-Unnamed_1; oncotarget-06-10548-s002.xls-Sheet2-Gene_Symbol
Caption: differentially expressed genes in MCF-10A shRNA-INPP4B with the 60-gene signature (Supplemental Figure S3B and **Supplemental Table 1**)

Paper: PMC4496374
